Gene lists read by software from the paper's tables and supplementary files (Rummagene). Names were converted to human gene symbols, whatever the organism studied; row order is not kept.

Genes (279): ABCB7 ACAD9 ACADM ACAT1 ACOT9 ACSF2 ACSF3 ADNP AGO2 ALDH18A1 ALDH2 ALYREF ANAPC10 ANLN APBB2 ARCN1 ASCC3 ATF1 ATP5F1E ATP5MG ATP5PO BAZ1A BCAT2 BCL9L BLM BPHL BRPF1 BRPF3 C1QBP C1orf116 CALD1 CASP7 CCDC51 CCNA2 CCNB1 CCNB3 CCNT1 CDC37 CDC7 CDC73 CDK1 CDK13 CDK14 CDK9 CENPF CHD4 CKAP2 CKAP5 CLPP CLYBL CNN2 CNN3 CNOT2 COPA COX7C CPT2 CRCP CSDE1 CSNK2B CSRP1 CWF19L1 CYB5B DCAF1 DCXR DDB2 DDX1 DDX21 DDX3X DDX42 DDX47 DDX5 DECR1 DIDO1 DLD DNMT1 DUS1L ECH1 ECI1 ECI2 EEF1A1 EEF2 EIF2A EIF3A EIF3B EIF3C EIF3G EIF3H EMG1 EP300 ESS2 ETFB FAS FEN1 FKBP3 FLNA FMC1 FOXO1 FXR1 G3BP1 GATB GBF1 GFM1 GHITM GTF2I GTSE1 H1-10 H2AZ1 HADHA HADHB HBS1L HDGF HDHD3 HDHD5 HIBCH HMGB1 HMGB2 HMGCL HNRNPD HNRNPL HSDL2 HSPA9 HYPK IDH3A IDH3B ING4 IPMK IPO5 ISYNA1 IVD JADE1 JADE2 JADE3 KAT6A KAT7 KEAP1 KIF5B KIFC1 KNL1 KRT8 KYAT3 LBR LETM1 LIN54 LMNA LPP LYAR MAGOHB MAIP1 MAP4 MAP7 MBTD1 MCCC1 MCMBP MCU MEAF6 MECR MGME1 MIPEP MITF MMS19 MRM2 MRM3 MRPL58 MSH6 MT-ATP6 MT-ATP8 MTDH MTPAP MTREX MYH10 NACC2 NAT10 NCKAP1L NME1 NOC3L NOLC1 NONO NPM1 NSUN3 NSUN4 NTPCR NUCKS1 NUDC NUDT9 NUFIP2 NUMBL OAT ORC6 OXSM PALLD PARP1 PBK PCBP1 PCBP2 PCCB PCM1 PDE12 PDIA3 PDP1 PFDN2 PHF3 PMPCB PNPT1 PPIF PPM1B PRDX1 PREP PRORP PRPS1 PRPS2 PSMG1 PTBP1 PTCD2 PTCD3 PWP2 PYCR2 RB1 REPS1 RFC1 RRBP1 RRN3 RSU1 RTKN SAE1 SAMD1 SDHA SEPTIN9 SFXN3 SKP1 SLBP SMC3 SMTN SND1 SNF8 SPG7 SPRY4 SQOR SSRP1 STAG2 STRN3 SUPV3L1 SYNC SYNE2 SYNM TACO1 TBCD TES THEM4 TIMM44 TOP1 TP73 TPM2 TRAP1 TRIM28 TRMT11 TRNT1 TUFM TWF1 TXNRD2 UAP1 UBE2K UBE2T UHRF1 UNG UQCRB UQCRC1 UTP3 UTP4 VASP VWA8 WBP11 WDHD1 WDR43 WDR75 WIPF3 XPO5 XRCC1 XRCC5 ZYX
Column: mmc2.xlsx-Sheet1-Unnamed_1
Caption: Multimedia component 2

Genes (188): ABCB7 ACAD9 ACADM ACAT1 ACOT9 ACSF2 ACSF3 ADNP AGO2 ALDH18A1 ALDH2 ALYREF ANAPC10 ANLN APBB2 ASCC3 ATF1 BAZ1A BLM BPHL BRPF1 BRPF3 C1orf116 CASP7 CCDC51 CCNA2 CCNB1 CCNB3 CDC7 CDC73 CDK1 CDK14 CDK9 CENPF CKAP2 CKAP5 CLN5 CLPP CLYBL CNOT2 COX7C CPT2 CRCP CSDE1 CSNK2B DCXR DDX17 DDX3X DHRS1 DIDO1 DLD EIF2A EIF3C EIF3G EPHA2 EPPK1 ESS2 ETFB FEN1 FMC1 FUS FXR1 GATB GHITM GTSE1 H2AZ1 HADHA HADHB HAT1 HBS1L HDHD3 HDHD5 HIBCH HMGCL HNRNPL HNRNPM HSDL2 HSPA9 HYPK IDH3B INTS9 IPMK IPO5 ISYNA1 JADE1 JADE3 KAT6A KAT7 KIF5B KIFC1 KNL1 KYAT3 LETM1 LIN54 MAP7 MBTD1 MCCC1 MCMBP MCU MEAF6 MGME1 MIPEP MITF MMS19 MRM2 MRM3 MRPL58 MT-ATP6 MTPAP NAA10 NACC2 NCKAP1L NPLOC4 NRDC NSUN3 NSUN4 NTPCR NUMBL OAT ORC6 OXSM PALLD PBK PCCB PCM1 PDE12 PDP1 PFDN2 PGAM5 PHF20 PLEC PMPCB PNPT1 POLR2L PPIF PPM1B PRDX3 PREP PROCR PRORP PRPS1 PSIP1 PSMD6 PSMG1 PTCD2 PTCD3 RB1 REPS1 RFC1 RRN3 RSU1 SAMD1 SCPEP1 SDHA SEPTIN9 SFXN3 SKP1 SLBP SMAD4 SMTN SNRPD2 SPG7 SPRY4 SQOR SUPV3L1 SYNM TACO1 THEM4 TP73 TPM2 TRMT11 TRNT1 TUFM TWF1 TXNRD2 UAP1 UBE2T UHRF1 UNG UQCRB UTP3 UTP4 VASP VWA8 WDR43 WDR75 WIPF3 XPO5
Column: mmc1.xlsx-Sheet1-Unnamed_2
Caption: Multimedia component 1

Paper: PMC9142701
